Paper: PMC11477375
Gene lists read by software from the paper's tables and supplementary files (Rummagene). Names were converted to human gene symbols, whatever the organism studied; row order is not kept.

Column: ijms-25-10451.nxml-Table_1-Gene
Genes (7): BMP4, EDA, EDARADD, LRP6, MSX1, WNT10A, PITX2
